Paper: PMC5657239
Gene lists read by software from the paper's tables and supplementary files (Rummagene). Names were converted to human gene symbols, whatever the organism studied; row order is not kept.

Column: v1.xml-Table_I-Unnamed_0
Genes (21): C5 CALCA CCL1 CCL5 CXCL10 CXCL11 CXCL13 CXCL9 IFNG IL10 IL13 IL17A IL1RN IL2 IL27 IL3 IL4 IL5 IL6 IL7 TNF
